Paper: PMC8403478
Source: Rummagene, which extracts columns of genes from supplementary tables. Genes are given as human symbols even where the study used another organism, and not in the table's order.

Column: peerj-09-12053-s004.xlsx-Supplementary_Table_4-Unnamed_7
Caption: Scientific according to the instructions of the manufacturer. SiRNA sense sequences were presented in **Table S1**  Supplementary Tables  Click here for additional data file
Genes (19): CALML4, CD44, CD99, CETN2, CHKA, CHST6, CLTA, EPHX1, GAR1, GTF2A1, HMGB1, HMGCR, JUN, LSM6, PANK3, PTCH2, PYM1, RAD54L, TMSB4X
